Paper: PMC12764432
Source: Rummagene, which extracts columns of genes from supplementary tables. Genes are given as human symbols even where the study used another organism, and not in the table's order.

Column: 41590_2025_2347_MOESM4_ESM.xlsx-Flow_Cytometry-Specificity
Genes (20): CCR7, CD101, CD38, CD4, CD44, CD69, CXCR6, ENTPD1, HNF1A, IL17A, IL2, ITGA1, ITGAE, KLRB1, KLRD1, LAMP1, NT5E, SLAMF6, TNF, TOX

Column: 41590_2025_2347_MOESM5_ESM.xlsx-BC_TRM_signature-BC_TRM_signature
Genes (167): ADAM19, ADSL, AKT3, ANKRD28, ANKRD9, ANTXR2, APMAP, AQP3, ARHGAP15, ARHGEF12, ARPC5L, ARRDC4, ATP1B1, BAMBI, BTG1, CARD19, CASK, CASP1, CCL3, CCR7, CD226, CD55, CD59, CD7, CD9, CDC14A, CKLF, CMC1, CMTM8, COLGALT2, COX5A, CST7, CTSA, CYP4F22, CYRIA, CYTIP, DGKZ, DPP4, DSE, DUSP2, DUSP6, DYRK1B, EMB, EOMES, FAM241A, FAM53B, FCF1, FCRL3, FKBP11, FLT3LG, FXYD2, FXYD5, FXYD7, GABARAPL1, GAS7, GLIPR1, GLUL, GPR25, GSTK1, GZMA, GZMK, HOPX, ID2, IGFBP6, IGSF22, IL18RAP, IL2, IL23A, IL7R, IMPA2, ITM2B, JAG2, KIF5C, KLF5, KLRB1, KLRC1, KLRC4, KRAS, LAIR1, LAYN, LGALS3, LIMD2, LSR, LTC4S, LYST, MKNK2, MMD, MSH3, MT2A, MVB12B, MYBL1, NCF1, NCF4, NELFCD, NFKBIA, NKG7, NMT2, OSTF1, PARP8, PATJ, PBX4, PBXIP1, PDCD4, PERP, PFKFB3, PGK1, PGLYRP2, PHACTR2, PLAG1, PLCB1, PLEK, PLEKHB1, PTGER2, PTGER4, RAPGEF5, RASGRF2, RETREG1, RORA, RRAGD, SARAF, SCML4, SERINC5, SESN1, SETD7, SKIL, SLC29A2, SLC40A1, SMIM3, SMPD3, SMURF2, SNTA1, SORBS3, SPATS2L, SPEF2, SPINK2, SPINT2, SPRY1, SPRY2, STAT4, STING1, STK17B, STMN1, STX11, SVIP, THEM4, TIMP1, TMCC3, TMEM116, TMEM181, TMEM200A, TNFRSF4, TNFRSF9, TOB1, TOX, TPT1, TSC22D3, TVP23C, UCP2, USP20, VAMP5, VSIG1, VSIR, WARS1, WWP1, XCL1, ZEB2, ZFP36L2

Column: 41590_2025_2347_MOESM5_ESM.xlsx-BC_TEX_signature-BC_TEX_signature
Genes (298): ABCG1, ADAM8, AHNAK, AIG1, AKT3, ANKRD28, ANXA1, APOBEC3C, APOBEC3G, AQP3, AREG, ARID5B, ARRB1, ASB2, ASXL1, ATP1A3, ATP5F1E, ATP5MJ, B3GNT2, BACH2, BAMBI, BARD1, BDH1, BICDL1, BLVRA, BST2, BTN2A2, C11orf98, C1orf162, CALM3, CAMK2N1, CAPZB, CARD16, CCND2, CD200R1, CD28, CD38, CD55, CD70, CD74, CHD7, CLTA, CMC1, CORO1A, CORO1B, CRTAM, CRYBG1, CST3, CTSH, CXCL13, DBN1, DHRS3, DHRS7, DMKN, DRC2, DSE, DSTN, DTHD1, DUSP4, DYNLT3, E2F3, EEF1A1, EEF1B2, EEF1G, EIF4EBP1, ENC1, EOMES, EPSTI1, FABP5, FAM241A, FAM53B, FHIP2A, FKBP1B, FOS, FOSB, FTL, FXYD5, FXYD7, G3BP2, GAPDH, GLCCI1, GLUL, GNG5, GNLY, GPR174, GRAP, GSAP, GTF2I, GYG1, GZMA, GZMK, HELZ2, HERC5, HK1, HMGN2, HNRNPLL, HNRNPUL1, HOPX, ICOS, IDH2, IFI16, IFI35, IFI6, IFT25, IKZF3, IL7R, IRF7, IRF9, ISG15, ISG20, ITM2A, KIF5C, KLF10, KLRB1, KLRD1, LAG3, LAIR1, LAP3, LAYN, LGALS9, LIMD2, LMNA, LSR, LTB, LTC4S, LY6E, LYST, MAPK8, MCM5, MGAT4A, MIIP, MKI67, MOV10, MT-ND1, MT-ND2, MT-ND5, MT2A, MX1, MXD4, MXI1, MYBL1, MYO1D, NAB1, NDUFB6, NFATC2, NFIL3, NFKBIA, NINJ2, NR1D1, NR3C2, NSG1, NT5E, OAS1, OAS2, OAS3, OASL, OAZ1, ODF2L, OTUB1, PABPC1, PARK7, PARP14, PCED1B, PDE4D, PECAM1, PELI2, PER1, PFKFB3, PFN1, PIP4K2A, PLAAT4, PLAC8, PLCB1, PLEK, PLEKHA1, PLSCR1, PLXND1, POU3F1, PPP1CC, PPP1R14B, PPP1R18, PRCP, PSMA7, PSMB10, PSMB8, PSMB9, PSME1, PSME2, PTEN, PTGER2, PTMS, PTPN12, PTPRCAP, PTPRJ, PTPRN2, PTTG1, PYCARD, RAB11A, RAB3GAP1, RALA, RASD1, RASGRP2, RFTN1, RNF130, RNF213, RORA, RPL14, RPL21, RPL22, RPL32, RPL34, RPL5, RPL9, RPS12, RPS14, RPS18, RPS21, RPS23, RPS27A, RPS3, RPS3A, RPS6, RRAGD, RRAS2, RSAD2, RUBCN, S100A10, S100A4, S100A6, S1PR1, SAMD9, SAMD9L, SATB1, SEM1, SEMA4A, SERPINB6, SESN1, SGPP2, SH2D1A, SH3KBP1, SH3YL1, SIRPG, SKA2, SMC4, SMIM14, SMIM3, SMS, SNAP47, SNRPA, SORBS3, SORL1, SOS2, SPINT2, SSBP3, STAT1, STX11, SUB1, SUN2, TAF9B, TAP1, TCF7, TGFB1, TGFBR1, THEM4, TIGIT, TIMP1, TMEM273, TNFRSF9, TNFSF10, TNFSF9, TOB1, TOX, TPD52, TPT1, TRIM22, TRIM25, TRPC1, TRPS1, TSC22D3, TTC39B, TXK, TXNDC17, TYMP, UBA7, UBE2L6, UCP2, VAT1, VCAM1, VSIG1, WNK1, WSB2, XAF1, XBP1, ZBP1, ZFP36L2, ZNF250, ZNF853, ZSWIM5

Column: 41590_2025_2347_MOESM5_ESM.xlsx-Liver_TRM_signature-Liver_TRM_signature
Genes (225): ADGRG1, AHNAK, AIG1, AKT3, ALG1, ANKRD17, ANTXR2, ANXA1, ANXA2, ARHGAP9, ARID5B, AUTS2, BCL2, BEX3, BLVRA, BTN2A2, BTN3A2, C12orf57, CACYBP, CALHM6, CAST, CCL3, CCR4, CCR6, CD160, CD48, CD55, CD74, CEMIP2, CHD7, CISH, CLK1, CPNE2, CPT2, CTLA4, CTSW, CYB561, CYTH3, DDX3Y, DDX49, DGKZ, DHRS3, DOK2, DPP4, DSE, DSTN, DYNLT3, EEF1B2, EIF5, ENPP5, ETS2, EXT1, FAM241A, FAM43A, FHL1, FLNA, FLT3LG, FOXN2, GIMAP5, GLIPR2, GLUL, GNAO1, GOLGA1, GPR35, GPR65, GTF2E2, GYG1, GZMA, H2BC15, HIC1, HNRNPA2B1, HSPA1A, HSPA6, IFITM1, IFITM2, IFNGR1, IGFBP3, IKZF1, IL10, IL18RAP, IL2, IL7R, ITGA4, ITGB1, ITGB2, ITM2A, ITM2B, ITPRIP, KCNA3, KDM5D, KLRC2, KLRC3, KRT86, LAIR1, LAIR2, LAT2, LIMD2, LRRC8C, LST1, LYST, MAF, MALT1, MGAT4A, MRPL16, MS4A6A, MSH3, MT1E, MT2A, MYADM, MYBL1, MYC, NAP1L4, NCAM1, NELFCD, NFKB2, NFKBIA, NINJ2, NKG7, NMUR1, NPC2, NR1D1, NUGGC, PARP4, PARP8, PASK, PATJ, PCED1B, PERP, PIM1, PLCB1, PLPP1, PLXND1, PMAIP1, PPA1, PPP2R2B, PRR5, PRR5L, PTGDR, PTGER2, PTGER4, PTPN11, PTPN6, PTPRCAP, PTPRN2, PXN, PYHIN1, RAB27B, RAC1, RASGRF2, RBL2, RETREG3, RFTN1, RGS1, RGS2, RHOB, RNF144A, RNF157, RORA, RPLP0, RPLP1, RRAS2, S100A10, S100A4, S100A6, SATB1, SCML4, SEMA4A, SESN1, SESN2, SESN3, SETD7, SLAMF7, SLC2A3, SLC66A3, SMC4, SMIM3, SMPD1, SNTA1, SNX17, SORBS3, SPINK2, SQSTM1, SSBP2, STARD7, STAT1, STOM, STT3B, SYNE2, SYT11, TAB2, TAGLN2, TC2N, TGFB1, TGFBR3, TIGIT, TLE1, TMCC3, TMPO, TMSB10, TNFRSF18, TNFRSF9, TOB1, TOX, TPD52, TPT1, TSPYL2, TTC39C, TTN, UAP1L1, UBQLN2, UGCG, USP9Y, UTS2, UTY, VCAM1, VEGFB, VIM, VPS37B, VPS54, VSIR, WNK1, YPEL3, ZEB2, ZNF282, ZNF496

Column: 41590_2025_2347_MOESM5_ESM.xlsx-Liver_TEX_signature-Liver_TEX_signature
Genes (1213): AASS, ABCA2, ABCG1, ABHD6, ACLY, ACP5, ACP6, ACSL1, ACSL4, ACTA2, ACTN1, ACTN4, ACY1, ADA, ADAMTS17, ADARB2, ADAT2, ADCY3, ADGRG1, ADGRG5, ADRB2, AFAP1, AFAP1L2, AGFG1, AGFG2, AGO2, AGPAT5, AHCYL2, AHI1, AHNAK, AHR, AIG1, AKAP13, AKAP5, AKIRIN2, AKR7A2, AKT3, ALAS1, ALDH3A2, ALG1, ALG12, ANK3, ANKEF1, ANKRD35, ANP32A, ANXA1, AP1S1, AP2S1, AP3S1, AP4B1, APBA2, APOBEC3C, APOBEC3D, APOBEC3G, APP, AREG, ARF5, ARHGAP12, ARHGAP26, ARHGAP33, ARHGAP9, ARHGEF3, ARID4B, ARID5B, ARL3, ARL4C, ARL6IP1, ARNT, ARPC1B, ARPC2, ARSB, ASB2, ASL, ASPSCR1, ASXL2, ATAD2, ATF6B, ATG4B, ATG9A, ATOSB, ATP10D, ATP2A2, ATP5F1C, ATP5IF1, ATP5MC2, ATP5MC3, ATP5MF, ATP5MJ, ATP6V0B, ATP6V0E2, ATP8A1, ATP8B4, ATXN2L, AUH, AUTS2, B3GALT6, B3GNT2, BABAM2, BACC1, BACH1, BAG3, BARD1, BAX, BBC3, BBLN, BBS2, BCAS4, BCL2A1, BCL2L11, BCL3, BCL9L, BCR, BEX2, BEX3, BEX5, BID, BIN1, BIN2, BIRC3, BIVM, BLOC1S1, BLTP3B, BLVRA, BMPR2, BNIP3, BNIP3L, BOD1L1, BOLA1, BRD3, BRI3, BSG, BST2, BTG2, BTG3, BUB3, C17orf107, C1orf162, C3orf18, CA11, CAB39, CACNA2D2, CALHM6, CALM1, CALM3, CALR, CAMK1, CAPN1, CAPNS1, CARD16, CARHSP1, CARS1, CASD1, CASP1, CASP3, CAST, CBLB, CBR3, CBX5, CCDC124, CCDC141, CCDC32, CCDC69, CCL3, CCND2, CCND3, CCNDBP1, CCR7, CCSER2, CCT8, CD151, CD160, CD164, CD2, CD200, CD200R1, CD27, CD2BP2, CD300A, CD3D, CD3G, CD48, CD55, CD59, CD63, CD69, CD7, CD70, CD74, CD79B, CD82, CD84, CD96, CDHR1, CDK11A, CDK13, CDK2, CDKN1C, CDKN2A, CDKN2C, CDV3, CDYL2, CEBPB, CENPF, CENPX, CERS5, CERS6, CERT1, CFH, CFLAR, CH25H, CHD7, CHN1, CHN2, CHST11, CHST12, CIAO2A, CIMAP1B, CISD1, CISD2, CITED2, CKAP2, CLASP1, CLEC2B, CLEC2D, CLECL1, CLIC3, CLNK, CLOCK, CLPP, CLSTN3, CLTA, CLTC, CLU, CMIP, CMTM6, CNBD2, CNOT8, CNTRL, COG4, COL6A2, COMMD3, COMMD7, COPE, COPRS, COPZ1, COQ10B, CORO1B, COX5A, COX8A, CPNE2, CPNE7, CPNE8, CPQ, CRADD, CREB3L2, CREM, CRIM1, CRTAP, CRYBG1, CRYL1, CSF1, CSGALNACT1, CSNK2B, CTBS, CTH, CTLA4, CTNNA1, CTNNB1, CTSC, CTSD, CTSW, CTSZ, CUX1, CXCL13, CYB561, CYBC1, CYC1, CYRIA, CYTH3, DBI, DBN1, DCBLD1, DCXR, DDT, DDX21, DDX39B, DDX3Y, DDX49, DEF6, DENND2D, DENND4A, DENND5A, DGKH, DGUOK, DHRS3, DHX57, DIPK1A, DKK3, DLG3, DMKN, DNAJC4, DNMT3A, DNPH1, DPP4, DRAP1, DRAXIN, DUSP10, DUSP11, DUSP16, DUSP4, DVL3, DYNLL1, DYNLL2, DYNLT1, ECH1, ECI2, EDARADD, EDF1, EED, EEF1A1, EEF1B2, EEF1G, EEF2, EEIG1, EEIG2, EGLN2, EGR1, EID1, EIF1AY, EIF4G3, EIF5, EIF6, ELAPOR1, ELF1, ELOB, EMP3, ENO1, ENPP5, ENTPD1, EPAS1, EPS8L2, ERH, ERLIN1, ERN1, ETS1, ETV1, ETV3, EVA1B, EXOC6B, F11R, F2R, FABP5, FAM117A, FAM120B, FAM174B, FAM241A, FAM3C, FAM89B, FANCL, FBXL6, FCMR, FCRL6, FDFT1, FDPS, FER, FEZ1, FEZ2, FHIP2A, FHL1, FHOD1, FIBP, FKBP1A, FKBP5, FLOT1, FLT3LG, FMNL3, FOS, FOSB, FOXN2, FOXO1, FOXP3, FRA10AC1, FUT8, FXYD7, FZD3, GAB3, GABARAP, GABPB1, GADD45A, GADD45B, GALM, GALNT1, GALNT2, GAPDH, GATA3, GATAD2A, GBP2, GCNT1, GDE1, GEM, GET3, GFOD1, GGA2, GIMAP1, GIMAP2, GIMAP4, GIMAP5, GIMAP7, GK, GKAP1, GLG1, GLIPR2, GLRX, GLUL, GMDS, GNA15, GNAI2, GNAO1, GNAQ, GNAS, GNG10, GNG5, GNPTAB, GOLGA8B, GOLIM4, GPATCH2L, GPI, GPR132, GPR35, GPSM3, GRAMD4, GRINA, GRK2, GRK6, GSPT1, GSS, GSTO1, GTF2E2, GTSF1, GYG1, GYS1, GZMA, GZMB, H2AC20, H2AC25, H2AZ1, H2BC15, H3C4, HAT1, HAVCR2, HBS1L, HDAC7, HDIP1, HDLBP, HELB, HERC5, HIF1A, HIPK2, HMGB1, HMGB2, HMGN1, HMGN2, HMGN3, HMOX1, HNRNPA3, HNRNPK, HNRNPL, HNRNPLL, HNRNPR, HOOK1, HSBP1, HSBP1L1, HSPB1, ICAM2, ICOS, ID3, IER2, IER3, IFFO2, IFI16, IFI27L2, IFITM1, IFITM2, IFITM3, IFNGR1, IFT27, IGFBP3, IGFLR1, IKBKB, IKZF1, IKZF4, IL10, IL15, IL18BP, IL21R, IL23A, IL2RB, IL2RG, IL32, IL4R, IL6ST, IL7R, IL9R, IMPDH1, ING3, INPP1, INPP4A, INPP5F, INPP5K, IQGAP1, IQGAP2, IRF1, ISCU, ISG15, IST1, ITGA4, ITGA5, ITGA6, ITGB1, ITM2A, ITPR1, IVNS1ABP, JAK2, JARID2, JOSD2, KANSL3, KBTBD8, KCMF1, KCNA3, KCNK5, KCTD17, KDM4C, KDM5B, KDM5D, KIF11, KIF20B, KIFC3, KIR2DL4, KLF3, KLHL2, KLRC2, KRT86, LACTB, LAG3, LAGE3, LAIR2, LAMTOR1, LAMTOR5, LAP3, LAPTM4B, LAPTM5, LASP1, LAT2, LAYN, LCP2, LDLRAD4, LDLRAP1, LEF1, LIMA1, LIME1, LIMK1, LIMS1, LLGL1, LLGL2, LMNA, LMNB1, LMO4, LPCAT4, LRIG1, LRRC8C, LRRN3, LSM4, LSP1, LSR, LY6E, LY9, LYAR, LYRM4, LYST, MAD2L1, MAF, MAGEE1, MAGEF1, MAGEH1, MALT1, MAN2C1, MAP1LC3A, MAP2K3, MAP3K1, MAP3K14, MAP4K3, MAPKAPK3, MAST4, MATK, MBD2, MBP, MCCC2, MCM3, MCM5, MCM6, MCRIP1, MDH2, MEF2A, METRNL, METTL8, MFF, MFGE8, MGAT1, MGRN1, MIDN, MINPP1, MIS18BP1, MLLT10, MLLT3, MPC2, MPST, MPV17, MRI1, MRPL13, MRPL33, MRPS11, MRPS18B, MRPS21, MS4A1, MS4A6A, MSN, MT1X, MT2A, MTDH, MTHFD1, MX2, MYADM, MYBL1, MYC, MYL6, MYL6B, MYLIP, MYO1E, MYO7A, MZB1, NAB1, NABP2, NAMPT, NAP1L4, NAPA, NAPRT, NBR1, NCOA4, NCOR2, NCR1, NDFIP2, NDRG2, NDUFA7, NDUFB4, NDUFS8, NDUFV2, NECTIN3, NEDD9, NELL2, NEO1, NFIA, NFIL3, NFKBIA, NHS, NIBAN1, NINJ2, NIPAL3, NKRF, NLRP3, NME4, NOP10, NOTCH1, NPC2, NPDC1, NPEPPS, NR3C1, NR3C2, NRARP, NRBP1, NRIP1, NSG1, NUDT16, NUDT21, NUDT5, NUMA1, NUTF2, OAS1, OAS3, OASL, OGA, OPTN, ORAI3, OSBPL3, P2RY10, P2RY8, PABPC1, PAIP2B, PAK1, PAK2, PALS1, PAM, PAPSS1, PAQR4, PARK7, PARP14, PARP4, PARP8, PARVB, PATJ, PCED1B, PCK2, PDAP1, PDCD1, PDCD4, PDE7A, PDGFD, PDIA6, PELI1, PERP, PFDN2, PFDN4, PFN1, PGAM1, PGM1, PHACTR2, PHF1, PHF19, PHF6, PHLDA1, PHPT1, PHTF2, PHYKPL, PIBF1, PIGT, PIK3IP1, PIK3R1, PIM1, PIM3, PIP4K2A, PIP5K1C, PITPNC1, PITPNM1, PKIA, PKM, PKN3, PLAAT3, PLAC8, PLAGL1, PLAUR, PLCB1, PLCL1, PLCL2, PLEC, PLEKHA1, PLEKHA5, PLEKHB1, PLEKHO1, PLEKHO2, PLIN2, PLIN3, PLPP1, PLXDC1, PLXNC1, PLXND1, PMAIP1, PNISR, POLD4, POLR1E, POLR2E, POLR2G, POLR2K, POMP, PON2, POR, POU2F2, PPM1B, PPM1G, PPM1M, PPM1N, PPP1CA, PPP2R1A, PPP2R2B, PRAG1, PRDM1, PRDX5, PRKAR1A, PRKAR1B, PRKCA, PRKCB, PRMT2, PROSER1, PRPSAP1, PRR7, PSMA1, PSMA2, PSMB6, PSMB8, PSMC5, PSMC6, PSMD8, PSTPIP2, PTGDR, PTGER2, PTMS, PTP4A2, PTPN11, PTPN6, PTPN7, PTPRA, PTPRJ, PTPRM, PTPRN2, PTTG1, PXK, PXN, PYCR2, QNG1, QSOX1, RAB11B, RAB11FIP1, RAB11FIP5, RAB1B, RAB27A, RAB27B, RAB28, RAB3GAP1, RAC1, RAD21, RALA, RALY, RANBP1, RAPGEF1, RASA1, RASA3, RASGRP2, RASSF4, RBBP4, RBM26, RBM4, RBPJ, RCAN1, RCAN2, RDX, REC8, RERE, RETREG1, REXO4, RGS1, RGS14, RGS16, RGS2, RHBDD2, RHBDD3, RHOA, RHOB, RHOC, RHOU, RIMKLB, RIN3, RIPK2, RNASEK, RNF130, RNF138, RNF144A, RNF157, RNF167, RNF187, RNF19A, RNF7, RNPEP, RPA3, RPL10, RPL10A, RPL11, RPL13, RPL14, RPL17, RPL18A, RPL19, RPL21, RPL22, RPL23A, RPL27, RPL27A, RPL28, RPL29, RPL3, RPL30, RPL31, RPL32, RPL34, RPL35, RPL35A, RPL36, RPL36A, RPL36AL, RPL37, RPL37A, RPL38, RPL39, RPL41, RPL5, RPL7A, RPL8, RPL9, RPLP0, RPLP2, RPS12, RPS13, RPS14, RPS15, RPS16, RPS18, RPS2, RPS20, RPS21, RPS23, RPS25, RPS27, RPS27A, RPS28, RPS29, RPS3, RPS3A, RPS4X, RPS4Y1, RPS5, RPS6, RPS8, RPS9, RPSA, RRAS2, RSRC2, S100A10, S1PR1, SAMHD1, SAMSN1, SAMTOR, SARDH, SAT1, SATB1, SBNO1, SCAND1, SCML4, SCPEP1, SDF4, SEC14L1, SEM1, SEMA4A, SEMA4D, SERF2, SERP1, SERPINB6, SERPINH1, SERTAD2, SESN1, SF3B2, SGK1, SGK3, SGMS1, SGPP2, SH2B3, SH2D2A, SH3BGRL, SH3BGRL3, SH3BP2, SH3BP5, SH3KBP1, SIPA1L1, SIRAL2, SIRPB1, SIRPG, SIRT1, SKA2, SKP1, SLA, SLA2, SLAMF7, SLC10A3, SLC16A3, SLC1A4, SLC1A5, SLC25A1, SLC25A13, SLC25A39, SLC25A43, SLC25A45, SLC2A3, SLC2A8, SLC35D2, SLC35F2, SLC39A10, SLC3A2, SLC40A1, SLC44A1, SLC4A2, SLC4A4, SLC4A7, SLC7A5, SLC7A6, SLCO3A1, SMAD3, SMARCA2, SMC3, SMC4, SMDT1, SMIM10L1, SMIM29, SNAP47, SNTB1, SNX17, SNX5, SNX8, SOCS3, SOD1, SORBS3, SORL1, SOX4, SP100, SP140, SPART, SPATA20, SPINDOC, SPINT2, SPTAN1, SQLE, SREBF1, SRGAP2, SRGAP3, SRGN, SRI, SRP14, SRSF8, SRSF9, SSBP2, SSBP4, SSH1, STAG3, STAM, STAT3, STMN1, STMP1, STOM, STX10, STX2, STYK1, SUMO2, SUPT3H, SUSD6, SWAP70, SYF2, SYNC, SYNE2, SYNGR1, SYNGR2, SYNGR3, SYNJ2, SYNJ2BP, SYT11, TAB2, TALDO1, TAMALIN, TARS3, TBC1D22A, TBC1D2B, TBC1D4, TBK1, TBX21, TC2N, TCAF2, TCF7, TCF7L2, TCIRG1, TCTN3, TENT4B, TENT5C, TESPA1, TET2, TFEB, TFPT, TFRC, TGFB1, TGIF1, THADA, THRA, TIAM1, TIGIT, TLE1, TLE4, TLN1, TMCC3, TMEM106C, TMEM120A, TMEM150A, TMEM154, TMEM167A, TMEM216, TMEM243, TMEM64, TMEM70, TMOD2, TMPO, TMSB10, TNF, TNFAIP8, TNFRSF18, TNFRSF1B, TNFRSF4, TNFRSF9, TNFSF12, TNFSF14, TNFSF4, TNIP3, TNRC6C, TOLLIP, TOMM7, TOX, TOX2, TP53BP1, TP53BP2, TPI1, TPMT, TPR, TPT1, TPX2, TRERF1, TRIM44, TRIM59, TRMT1, TRPC1, TRPT1, TSEN34, TSG101, TSPAN14, TSPAN17, TSPO, TSR2, TTC24, TTN, TTYH3, TUBB2A, TXK, TXLNA, TXNDC17, UAP1L1, UBA52, UBASH3B, UBC, UBE2E3, UBE2F, UBE2V1, UBL5, UBXN11, UBXN4, UCP2, UGCG, UHRF2, UQCR10, UQCRC1, UQCRH, USP1, USP9Y, UTY, VAMP1, VAMP2, VASH1, VCAM1, VCP, VDAC1, VOPP1, VPS25, VPS37B, VSIR, WASF2, WDFY2, WDR83OS, WDR86, WHRN, WNK1, XAB2, XBP1, XCL1, XCL2, XRCC5, XRCC6, XXYLT1, YBX3, YES1, YIPF3, YIPF4, YPEL2, YWHAE, YY1AP1, ZBTB10, ZCCHC14, ZCRB1, ZDHHC2, ZDHHC21, ZEB1, ZFP57, ZFY, ZMAT1, ZNF195, ZNF282, ZNF580, ZNF583, ZNF703, ZNF706, ZNF853, ZNHIT3, ZSCAN9, ZSWIM5, ZSWIM9

Column: 41590_2025_2347_MOESM5_ESM.xlsx-Pan_TRM_signature-Pan-TRM_gene_signature
Genes (229): A2M, ABRACL, ADAM19, ADGRG1, AHR, AKT3, ALOX5AP, ANKRD28, ANTXR2, APMAP, AQP3, ARHGEF12, ARPC5L, ATP10A, ATP1B1, BAMBI, BIK, BLVRA, C1orf21, CALHM6, CALY, CAMK4, CAPG, CASS4, CCL3, CCR1, CCR2, CCR6, CCR7, CD101, CD226, CD248, CD55, CD8A, CD9, CDC14A, CISH, CKLF, CLIC5, CMC1, CMTM8, CST7, CXCR3, CXCR6, CYP4F22, CYRIA, CYTH3, DAPK2, DEGS1, DGKZ, DHRS3, DPP4, DSE, DUSP2, DUSP6, DYRK1B, EEF1AKMT1, ENC1, ENPP5, EOMES, EPHA4, ERMP1, EVL, FAM241A, FAM43A, FCGR3A, FCRL3, FGFBP2, FHL1, FKBP11, FLNA, FLT3LG, GALNT6, GAS7, GIMAP5, GLUL, GPD1L, GRAP2, GSTK1, GSTM3, GZMA, GZMK, HOPX, ID2, IFI44, IGFBP3, IKZF1, IKZF2, IL10, IL18RAP, IL2, IL23A, IL7R, IRS2, ITGA1, ITGAE, ITGB2, ITM2B, ITM2C, ITPRIP, JAML, KATNAL1, KIF5C, KIR2DL1, KIR2DL3, KIR3DL1, KLF2, KLHL6, KLRB1, KLRC1, KLRF1, KLRG1, KRT86, LAIR1, LAIR2, LAT2, LDLRAD4, LGALS3, LIMD2, LITAF, LPCAT1, LST1, LTB, LTC4S, LYST, MMD, MSH3, MT1E, MT2A, MTM1, MTSS1, MYBL1, MYC, NBL1, NCF4, NECTIN3, NELFCD, NFKBIA, NKG7, NLRP6, NMUR1, NUGGC, OXNAD1, PAG1, PARD6G, PARP8, PATJ, PELO, PERP, PFKFB3, PGK1, PHACTR2, PLCB1, PLCG2, PLEK, PLP2, PLXDC1, PLXND1, PPP1R3B, PRR5L, PTGER2, PTGER4, RAB37, RASGRF2, RCAN3, RETREG1, RGL4, RGS9, RNF144A, RORA, S100A11, S1PR5, SCML4, SEMA4A, SESN1, SETD7, SLAMF1, SLC16A10, SLC29A2, SLC66A3, SMARCD3, SMIM3, SMPD3, SNTA1, SNX30, SNX9, SORBS3, SPEF2, SPINK2, SPINT2, SPMIP8, SPRY1, SPRY2, SSBP2, STAT4, STK17B, STMN1, STX11, STX3, SUSD3, TGFBR3, THEMIS, TIMP1, TMCC3, TMEM14C, TMEM200A, TNFRSF18, TNFRSF25, TNFRSF4, TNFRSF9, TOB1, TOX, TPT1, TTC16, TTC9, TYROBP, USP20, UTS2, VCAM1, VIPR2, VNN2, VSIR, XCL1, ZEB2, ZFP36L2, ZNF512B, ZNF609, ZNF683, ZNRF1

Column: 41590_2025_2347_MOESM5_ESM.xlsx-Pan_TEX_signature-Pan_TEX_signature
Genes (607): ABAT, ABCG1, ABHD6, ACOT7, ACP5, ADAT2, ADCY3, ADD3, ADRB2, AFAP1L2, AGPAT5, AHDC1, AHI1, AHNAK, AIF1, AIG1, AKT3, ALDH3A2, ALG14, ALOX5AP, AMIGO2, ANK3, ANKDD1A, ANKEF1, ANKRD35, ANXA1, AP1S1, APOBEC3C, APOBEC3D, APOBEC3F, APOBEC3G, APOBEC3H, ARID5B, ARL3, ARMH1, ASB1, ASB2, ASPSCR1, ATAD2, ATP1B3, ATP5IF1, ATP5MC3, ATP5MJ, AUTS2, AZI2, B3GNT2, BAMBI, BARD1, BAZ2B, BCL2L11, BCR, BEX3, BICDL1, BIVM, BLVRA, BMF, BST2, BTG2, BTG3, BTLA, C10orf143, C1orf162, C1orf21, C1orf35, C3orf18, CACNA2D2, CALM1, CALM3, CAMK2N1, CAPG, CAPZB, CARD16, CARHSP1, CAST, CCDC112, CCDC141, CCDC146, CCL5, CCND2, CCR4, CD160, CD2, CD200R1, CD27, CD300A, CD38, CD3D, CD55, CD70, CD74, CD79B, CD82, CD84, CD8A, CD96, CDCA7, CDKN1C, CDKN2C, CDYL2, CENPE, CENPF, CFH, CH25H, CHD7, CHI3L2, CHN1, CHST11, CHST12, CIMAP1B, CITED4, CKAP2, CLCF1, CLEC2B, CLEC2D, CLECL1, CLIC5, CLOCK, CLPX, CLTA, CMC2, CNP, COL6A2, CORO1B, CORO1C, COTL1, COX8A, CPA5, CPNE2, CPNE7, CRIM1, CRYBG1, CSF1, CST3, CTH, CTLA4, CUX1, CXCL13, CXCR6, CYB561, CYBC1, CYRIA, DAAM1, DAPP1, DDB2, DENND4A, DGKH, DHRS3, DMKN, DNAJC4, DPP4, DRAP1, DSE, DUSP4, DZIP3, EDARADD, EEF1A1, EEF1B2, EEF1G, EEF2, EIF2AK2, EIF3E, EIF4B, EIF4EBP1, EMP3, ENPP5, ENTPD1, EPN2, EPS8L2, EPSTI1, ETFB, ETV1, ETV3, EVA1C, EVL, F11R, FABP5, FAM117A, FAM241A, FAM53B, FANCL, FAS, FASLG, FBXO6, FCGR3A, FDXR, FEZ1, FGGY, FHIP2A, FHL1, FKBP1A, FOS, FOSB, FUT8, FXYD1, FXYD7, GADD45B, GALM, GALNT12, GALNT2, GALNT3, GAPDH, GCNT1, GEM, GGA2, GK, GKAP1, GLCCI1, GLUL, GNAS, GNG5, GNGT2, GPR35, GRAMD1B, GRINA, GTF2I, GZMA, GZMH, H2BC15, HERC5, HIBCH, HIPK2, HM13, HMGB1, HMGB2, HMGN2, HNRNPLL, HOOK1, HPGD, HSH2D, ICAM2, ICOS, IER2, IER3, IFFO2, IFI16, IFI27L2, IFI35, IFI44, IFI44L, IFI6, IFIH1, IFITM3, IFNGR1, IFT25, IFT27, IKZF3, IL10RB, IL23A, IL5RA, IL7R, IL9R, ING4, IPO4, IRF9, ISG15, ITGA1, ITGA5, ITGA6, ITGAE, ITM2A, ITM2C, ITPRID2, JAML, KIAA0513, KIR2DL4, KLF10, KLF2, KLF3, KLF5, KLRD1, KLRG1, KRT86, LAG3, LAP3, LAYN, LCP2, LDLRAD4, LGALS8, LGALS9, LIMA1, LITAF, LMNA, LMNB1, LPCAT1, LRATD2, LRRN3, LSR, LTA, LY6E, LYST, MAP1LC3A, MAPK8, MAST4, MATK, MCM5, MKI67, MLLT3, MMP23B, MPHOSPH9, MREG, MT-ND2, MT1F, MT2A, MX1, MXD4, MXI1, MYBL1, MYL6B, MYO1C, MYO1E, MZB1, NAB1, NCF4, NCKAP1, NDC80, NDFIP2, NDRG2, NDUFA13, NDUFA7, NDUFC1, NELL2, NFIA, NFIL3, NFKBIA, NINJ2, NIPSNAP2, NLRP3, NME4, NOP10, NR1D1, NR3C2, NR4A3, NSG1, NT5E, NTHL1, NUDT14, NUDT18, NUMA1, OAS1, OAS2, OAS3, OASL, OAZ1, OGG1, OLFM2, ORMDL3, OSBPL5, OTUB1, OTULIN, OXNAD1, P2RY10, P2RY8, PABPC1, PAG1, PARD6G, PARK7, PARP14, PARVG, PCED1B, PDCD1, PDE4DIP, PDZD11, PDZD4, PELI2, PERP, PFN1, PHF19, PIGS, PIP4K2A, PIP5K1C, PLAC8, PLAUR, PLCB1, PLCL1, PLEC, PLEKHA5, PLEKHB1, PLEKHG3, PLEKHO2, PLPP1, PLSCR1, PLXND1, PMEPA1, POLR1A, POMP, PON2, PPDPF, PPM1F, PPM1M, PPP1CC, PPP1R2C, PRKAB2, PRKAR1B, PRMT6, PRR7, PSMB3, PSMB8, PSME2, PTGDR, PTGER2, PTMS, PTPRJ, PTPRM, PTPRN2, PTTG1, PXN, PYCARD, PZP, R3HDM1, RAB11FIP5, RAB27A, RAB27B, RAB3GAP1, RALA, RASGRP2, RASSF4, RBPJ, RCAN3, RDH10, REC8, RFX7, RGS1, RGS10, RGS16, RHBDD2, RHNO1, RIOX2, RNF130, RNF144A, RNF19A, RPL10, RPL10A, RPL11, RPL14, RPL17, RPL18A, RPL19, RPL21, RPL22, RPL29, RPL3, RPL30, RPL32, RPL34, RPL35A, RPL37A, RPL5, RPL6, RPL7, RPL8, RPL9, RPLP0, RPS12, RPS13, RPS14, RPS18, RPS2, RPS21, RPS23, RPS27A, RPS3, RPS3A, RPS4X, RPS5, RPS6, RRAS2, RSAD2, S100A10, S100PBP, S1PR1, S1PR5, SARDH, SATB1, SAYSD1, SBF1, SEM1, SEMA4A, SEMA4D, SERPINB6, SESN1, SGK3, SGMS1, SGPP2, SH2B3, SH3BGRL3, SH3BP5, SH3KBP1, SIRPG, SIT1, SKA2, SLA2, SLC12A7, SLC25A43, SLC25A5, SLC2A8, SLC35F2, SLC39A10, SLC40A1, SLC44A1, SLC4A2, SLCO3A1, SLF1, SMC4, SMIM14, SMS, SNAI1, SNAP47, SNX9, SOCS3, SOD1, SORBS3, SORL1, SOX13, SP100, SP140, SPART, SPATS2L, SPINT2, SRGAP3, SRP68, SSBP2, ST8SIA1, SUSD3, SWAP70, SYNGR1, SYNJ1, SYTL1, TANK, TAP1, TBC1D2B, TBC1D4, TCF7, TCF7L2, TESC, TESMIN, TESPA1, TGFB1, TGFBR3L, THEMIS, TIAM1, TIGIT, TIMP1, TLE1, TLE4, TMCC3, TMEM154, TMEM200A, TMEM63A, TMPO, TMSB4X, TNFRSF4, TNFRSF9, TNFSF10, TNFSF4, TNIP3, TNRC6C, TOLLIP, TOX, TOX2, TP53INP1, TPT1, TPX2, TRIB1, TRIM59, TRPC1, TSPAN14, TSPAN5, TTC24, TTC33, TTN, TTYH3, TUBB2A, TXLNA, TXNDC17, TYMP, TYROBP, UBASH3B, UBXN11, UCP2, UHRF2, ULK4, UNG, UQCR10, USP18, VCAM1, VPS25, VSIG1, WARS1, WDR86, WNK1, XBP1, YES1, YPEL2, ZBTB10, ZCCHC14, ZDHHC24, ZMAT1, ZNF296, ZNF518B, ZNF580, ZNF583, ZNF682, ZNF683, ZNF706, ZNF853, ZNRF1, ZSWIM5
